Paper: PMC8503605
Gene lists read by software from the paper's tables and supplementary files (Rummagene). Names were converted to human gene symbols, whatever the organism studied; row order is not kept.

Column: DataSheet_1.docx-1-Target_gene
Caption: “MiRNAs”, “MicroRNAs”[Mesh], “Metastasis”, “Metastases”, “Recurrences”, “Relapse”, and “Recurrence”[Mesh]. Detailed search strategies were presented in **Supplementary Material**  Click here for additional data file
Genes (53): SFRP4, RPN2, SATB2, ZEB2, ARHGAP18, TSPAN8, PDGFA, NUAK1, ST7L, IGF1R, RAB23, MAP4K4, PHLPP1, MORC2, TIMP3, VEGFA, SP1, FOXG1, SMAD7, IRS2, ZEB1, HIF1A, L1CAM, SOX4, TGFB2, FOXC1, TBX1, PTPRD, TP53, PCLAF, PDCD4, TIAM1, AKT1, CEMIP, MYCN, SHOX2, DOCK4, RASSF8, CRKL, PMEPA1, EGFR, FOSL1, TBL1XR1, MMP9, PTEN, NRP2, LAMA4, PAQR3, RAB22A, ELAVL1, RECK, DEUP1, GOLM1
